Paper: PMC11429508
Source: Rummagene, which extracts columns of genes from supplementary tables. Genes are given as human symbols even where the study used another organism, and not in the table's order.

Column: biomolecules-14-01080.nxml-Table_1-Target
Genes (7): PTGDR2 IL13 MBTPS1 IL5 TSLP IL4 IL15
